Source: Rummagene, which extracts columns of genes from supplementary tables. Genes are given as human symbols even where the study used another organism, and not in the table's order.

Genes (6): IL10, IL15, IL2, IL5, IL6, IL7
Column: 41591_2024_3326_MOESM3_ESM.xlsx-Extended_Data_Fig_5b-Unnamed_1

Paper: PMC11750712
